Paper: PMC8099727
Gene lists read by software from the paper's tables and supplementary files (Rummagene). Names were converted to human gene symbols, whatever the organism studied; row order is not kept.

Column: 41586_2021_3420_MOESM4_ESM.xlsx-Sheet1-Supplementary_Table_1_Genes_with_greater_sequence_identity_to_CHM13_chromosome_8_than_GRCh38
Caption: The complete telomere-to-telomere sequence of human chromosome 8 is **1**  Genes with greater sequence identity to CHM13 chromosome 8 than GRCh38
Genes (61): ADAM28 ADHFE1 ANGPT2 ANK1 ARHGEF10 ARMC1 ASAH1 BIN3 BLK CA8 CCDC25 CHRAC1 COL22A1 CPSF1 CSMD1 ERI1 ERICH1 ESRP1 FAM135B FAM167A FAM86B1 FAM86B2 FBXO32 GATA4 GLI4 GSDMD GTF2E2 HAS2 HSF1 KBTBD11 KCNQ3 MCPH1 MROH6 MSRA NDUFB9 NKX3-1 NTAQ1 NUDT18 PABPC1 PCMTD1 PREX2 PSCA R3HCC1 RECQL4 RPL30 SACK1H SH2D4A SLC20A2 SLC45A4 SMIM19 TBC1D31 TGS1 TIGD5 TMEM64 TRMT9B ZDHHC2 ZFP41 ZFTRAF1 ZNF696 ZNF7 ZNF707

Column: 41586_2021_3420_MOESM5_ESM.xlsx-Sheet1-Supplementary_Table_2_Differences_in_CHM13_and_GRCh38_hg38_chromosome_8_DEFA_and_DEFB_genes
Caption: complex haplotype than GRCh38 (Fig. 1d, Extended Data Fig. 4), consistent with previously published reports10,1**2**  Differences in CHM13 and GRCh38 (hg38) chromosome 8 DEFA and DEFB genes
Genes (23): DEFA1 DEFA1B DEFA3 DEFA4 DEFA5 DEFA6 DEFB1 DEFB103A DEFB103B DEFB104A DEFB104B DEFB105A DEFB105B DEFB106A DEFB106B DEFB107A DEFB107B DEFB130B DEFB134 DEFB135 DEFB136 DEFB4A DEFB4B
